Paper: PMC13446096
Gene lists read by software from the paper's tables and supplementary files (Rummagene). Names were converted to human gene symbols, whatever the organism studied; row order is not kept.

Column: mmc2.xlsx-GSE103174-Unnamed_1
Genes (810): AADAT, ABCA13, ABHD10, ABHD8, ABL2, ABR, ABTB2, ACER3, ACVRL1, ADAMTS13, ADAMTS18, ADAMTS19, ADGB, ADGRB3, ADM, ADPRH, ADPRS, AEN, AGBL2, AGFG1, AGPAT3, AKAP6, AKAP8, ALDH18A1, ALDH3B1, ALKBH4, AMBP, AMD1, AMIGO2, ANAPC4, ANKH, ANKMY2, ANKS3, ANOS1, AP4B1, API5, APOL3, AR, AREG, ARF3, ARFIP2, ARHGAP17, ARHGEF15, ARHGEF2, ARHGEF25, ARHGEF28, ARK2C, ARL4C, ARL5B, ARL6, ARMC3, ARRDC3, ARSD, ARX, ASB10, ATF6, ATG10, ATOH8, ATP13A5, AVEN, AVL9, AVPR1B, AXIN2, B4GALT3, B4GALT5, BAG3, BATF, BBOF1, BBS10, BBS7, BCAS1, BCAS3, BEAN1, BEX5, BHLHE22, BIRC3, BLCAP, BLOC1S3, BMP8A, BMPR1B, BNIP1, BPHL, BPIFB1, BPIFB3, BRAT1, BST2, BTRC, C11orf16, C16orf54, C17orf107, C19orf18, C1QTNF7, C5AR1, CABCOCO1, CAMK1G, CAMSAP1, CAPN13, CAPN2, CAPS, CAPS2, CARD10, CASZ1, CBR1, CCDC121, CCDC144A, CCDC146, CCDC170, CCDC191, CCDC22, CCDC68, CCDC81, CCL15, CCL3, CCNE1, CCNH, CCNT1, CD27, CD300LG, CD79A, CDC16, CDC42EP2, CDHR3, CDKN1C, CDKN2A, CELA2B, CELF6, CEP126, CEP290, CETN2, CETP, CFAP126, CFAP144, CFAP157, CFAP276, CFAP410, CFAP43, CFAP70, CFAP73, CFAP96, CGREF1, CHD1, CHIC2, CHIT1, CHRNA1, CHRNB1, CHST6, CHST9, CHSY1, CIMIP1, CISH, CLEC11A, CLMP, COG7, COL21A1, COLEC10, COMTD1, COPB2, COQ10B, CPAMD8, CPNE2, CREBZF, CRHBP, CRISPLD2, CRNN, CRYZL1, CSF3, CSPP1, CTBP2, CUL7, CXCL1, CXCL8, CYCS, CYP1B1, CYTL1, DALRD3, DAP, DCAF1, DCUN1D2, DDX21, DDX3Y, DDX43, DEFB1, DEFB119, DENND4A, DERL3, DISP1, DLEC1, DLG3, DNAAF8, DNAH11, DNAH3, DNAH5, DNAH6, DNAI2, DNAI4, DNAJA4, DNAJB9, DNAL4, DNMBP, DNPEP, DOLK, DOP1A, DRC10, DRC3, DRC7, DSCC1, DTD2, DTNA, DYRK3, DZANK1, DZIP1L, EBF3, ECT2L, EFCAB6, EFHC1, EFNB1, EGFL7, EIF1AX, EIF1AY, EIF1B, EIF4A1, EIF4A3, ELOVL5, ELP3, ELP6, EMC8, ENKD1, EPHX3, EPOP, EPS8L2, ERI2, ERLIN2, EXOC3L2, EXOSC10, FAM163A, FAM167A, FAM193A, FAM234B, FAM43B, FAM47E, FBXO15, FBXO5, FCN3, FCRL5, FERMT1, FFAR3, FGF14, FGFR1OP2, FGG, FHAD1, FHIP2B, FHOD3, FKBP11, FOSL1, FOSL2, FOXF1, FOXS1, FREY1, FTO, FTSJ3, FUNDC1, G6PC1, GAB4, GABBR1, GABRB2, GABRD, GADD45A, GAL3ST1, GALNT10, GALT, GARIN1A, GBA1, GEMIN4, GFPT2, GLOD4, GNA15, GNAL, GNMT, GOLGA8A, GOLIM4, GORAB, GPA33, GPR12, GPR132, GPR146, GPR183, GPRIN3, GPT, GRIN1, GRM1, GRPEL1, GRPEL2, GSDMB, GSDMD, GSPT1, GSTA1, GTF2B, GUCD1, GYG2, H2AC20, HDAC1, HDAC11, HDC, HES2, HEY1, HIF1A, HIVEP2, HM13, HMG20B, HMGCR, HNRNPU, HOMEZ, HOXB6, HOXC10, HRAS, HS3ST1, HS3ST2, IDI1, IDI2, IER2, IER3, IFFO2, IFNGR2, IFRD1, IFT172, IFT52, IFT81, IGFBPL1, IL1B, IL1RN, IL5RA, INKA1, INPP5J, INSC, INSIG1, INTS6, INTU, IP6K2, IQCK, IRAK1, IRF4, ISG20L2, ITGB3, ITIH4, ITM2A, IVNS1ABP, JCHAIN, JUNB, KANSL1L, KAT6B, KATNAL2, KBTBD8, KCND2, KCNIP4, KCNMA1, KCNMB1, KCNQ5, KCNV2, KCTD20, KDM5C, KDM5D, KDM6A, KDM6B, KDM8, KHDRBS2, KIAA1217, KIF21A, KIF24, KIZ, KLHDC1, KLHL15, KLHL17, KLHL21, KLK11, KPNA5, KPNA7, KRT4, KRTAP6-1, L1TD1, LANCL1, LARP7, LCA5L, LCN6, LDAF1, LDHD, LDLRAD2, LIF, LITAF, LPAR3, LRG1, LRRC34, LRRC46, LRRIQ1, LRTOMT, LUZP2, LZTFL1, MAD1L1, MALT1, MAP2K4, MAP3K14, MAP6, MAPK10, MAPK15, MAPT, MCAT, MDM4, METTL21A, MGAT2, MIEF2, MIER2, MINDY2, MIS18A, MISP, MKX, MMP15, MMS19, MOV10, MPPED2, MRFAP1L1, MROH7, MRPL41, MS4A8, MSANTD2, MSX2, MTCL2, MTFMT, MTHFD2, MTNAP1, MTX3, MUC16, MUC4, MUTYH, MYBPH, MYC, MYOCD, MYOZ1, MZT1, NAA50, NAMPT, NANOG, NAPB, NCBP2, NCK1, NDUFB7, NDUFS5, NEK3, NFIL3, NFKB1, NFKBIE, NHLRC4, NIF3L1, NLRP2, NOLC1, NPFF, NPLOC4, NRAS, NRCAM, NRIP3, NUDT2, NUFIP2, NYNRIN, OASL, ODC1, OFD1, OIP5, OR2T34, ORC3, OSBPL6, OSM, P2RY1, PARP2, PAX5, PAX8, PAX9, PAXIP1, PCBP4, PCDH10, PCDH19, PCDHA11, PCYT1B, PCYT2, PDCL, PDE6B, PDIA3, PDK1, PGAP4, PHF11, PHF20L1, PIAS3, PIH1D2, PIM1, PIM2, PKD1L3, PKDCC, PKDREJ, PLA2G7, PLAUR, PLCD4, PLCXD1, PLEK2, PLEKHA1, PNO1, PNP, PNPLA3, PNPLA4, PNRC1, POLA1, POLR2F, POU2AF1, POU2F3, PPIF, PPP1R15B, PPP1R26, PPP2CA, PPP3R1, PRDX5, PRICKLE1, PRKG2, PRPS1, PRPSAP1, PRRT2, PRSS41, PRSS53, PSAT1, PSPH, PTGS2, PTOV1, PTRH2, PTX3, PUDP, PYGB, RAB21, RAMP2, RAMP3, RASSF7, RBM15, RBM27, RBM33, RBM4B, RBMS1, RBP2, RCN3, RCOR3, RDH10, REL, RELB, RELL1, RGL3, RGS2, RGS22, RHOH, RING1, RLIM, RMDN1, RMND5B, RNASEH2A, RND1, RNF112, RNF122, RNF135, RNF151, RNF217, RNPC3, RP1, RPL3, RPP38, RPS4X, RPS4Y1, RRP12, RWDD2A, S100A3, SAMD13, SAMSN1, SANBR, SAR1B, SCARB1, SCGB1A1, SCGB3A1, SCRN2, SDF2L1, SDK1, SDR39U1, SDS, SEC14L3, SEC23B, SEC24A, SEC24D, SEC61A1, SEC61B, SEMA3G, SEMA6C, SERPINA9, SERPINB10, SERTAD2, SETD4, SETDB1, SF1, SFPQ, SH2D3C, SH3GLB1, SLC16A1, SLC16A10, SLC16A12, SLC16A5, SLC1A4, SLC24A5, SLC25A12, SLC25A27, SLC25A30, SLC25A32, SLC25A43, SLC39A13, SLC45A3, SLC4A1AP, SLC5A7, SLC60A1, SLC6A4, SLC6A5, SLC7A1, SLC7A5, SLFNL1, SLITRK2, SLITRK3, SLITRK6, SMAD6, SMARCAD1, SMARCE1, SMC6, SMCO2, SMPDL3A, SNAP25, SOSTDC1, SOX13, SOX18, SOX5, SPAG8, SPATS1, SPEF2, SPINK4, SPMIP6, SPRYD3, SPSB1, SPTY2D1, SRP72, SRPK1, SRSF12, SS18L1, ST3GAL1, ST6GALNAC2, STAM2, STARD9, STAT3, STEAP4, STK17A, STK32B, STK36, STOML3, STOX1, STPG1, STS, STX2, SUGP2, SULT1E1, SULT2B1, SVBP, SYNE1, SYNE2, SYNJ2, SYNPO2L, SYT17, SYTL5, TAB1, TAC1, TAF15, TAOK2, TBC1D2, TCAIM, TCEAL2, TCF7L2, TCHH, TENM2, TENT5C, TGM5, THAP6, THTPA, TIFA, TIMP1, TIPARP, TLE5, TMEM100, TMEM107, TMEM115, TMEM123, TMEM129, TMEM176A, TMEM231, TMEM278, TMEM61, TMEM70, TMSB4Y, TNFAIP6, TNFRSF10B, TNFRSF10D, TNFRSF17, TNFRSF9, TNFSF9, TNIP2, TNKS, TNNC2, TNRC6A, TOB1, TPSG1, TRIB1, TRIP11, TRIQK, TRMT61A, TRPC4, TRPC4AP, TRPC7, TRPV3, TSC22D2, TSEN15, TSHZ2, TSPAN8, TSSC4, TTC17, TTC23L, TTC6, TTLL6, TTLL7, TUBG2, UBE2H, UGCG, UGT3A2, ULK4, USHBP1, USP30, USP37, USP43, USP7, USP9Y, UTY, VAMP4, VAMP5, VIPR1, VWA3A, WDPCP, WDR13, WDR18, WDR25, WDR90, WDR91, WDR93, WSCD2, WT1, WTAP, XBP1, XKR9, YRDC, YTHDF3, ZBTB26, ZBTB32, ZBTB7C, ZC2HC1A, ZC3H6, ZC3HAV1, ZFP28, ZFP3, ZFP37, ZFX, ZFY, ZMAT1, ZMYND15, ZNF121, ZNF141, ZNF16, ZNF197, ZNF214, ZNF250, ZNF254, ZNF260, ZNF268, ZNF320, ZNF333, ZNF365, ZNF404, ZNF419, ZNF439, ZNF446, ZNF501, ZNF514, ZNF549, ZNF57, ZNF594, ZNF610, ZNF629, ZNF672, ZNF677, ZNF682, ZNF691, ZNF770, ZNF793, ZNF831, ZNF841, ZNF853, ZNF875, ZRSR2, ZSCAN21, ZSCAN23, ZSCAN31
